Source: Rummagene, which extracts columns of genes from supplementary tables. Genes are given as human symbols even where the study used another organism, and not in the table's order.

Genes (59): ACAD8 ALDOB ALG6 ARHGEF10 ATM BICD2 CACNA1S CCT5 CHRNA1 CLN3 COL6A1 COQ2 COQ8A CRAT DECR1 DNAJB6 DPM1 EGR2 ETHE1 FGA FKTN GALC GLYCTK GYS2 HEXA HNRNPDL HSPB8 ITGA7 KCNE3 KCNQ1 LAMA2 LDHB LRP4 MEGF10 MOGS MPI MUSK MYH3 NEB ORAI1 PEX7 PHKB PLEKHG5 POMK PRPS1 RAPSN SALL4 SCN4A SELENON SH3TC2 SLC25A3 SLC4A1 SOX10 TALDO1 TH TNNT1 TPM1 TTN VCP
Column: 13023_2019_1021_MOESM1_ESM.docx-0-AAAS
Caption: Of 3638 patients who underwent muscle biopsy for a suspected neuromuscular disorder (**1**)  Table S1. Four hundred and twenty genes included in the neuromuscular disease panel. (DOCX 18 kb)

Genes (57): ACADL ALG1 ALG8 ARL6IP1 ATP7A BIN1 CACNB2 CFL2 CHRNB1 CNTN1 COL6A2 COQ6 CRYAB DES DNAJC3 DPM2 EMD EXOSC3 FGD4 FLNA GALE GDAP1 GMPPB HADH HFE HNRNPDL IFRD1 ITGA9 KCNH2 KHK LAMB2 LDHC LRSAM1 MFN2 MPZ MVK MYH7 NEFL OTC PFKM PHKG2 PMM2 POMT1 PRX RBCK1 SBF1 SCN4B SGCA SIL1 SLC25A4 SLC5A7 SPAST TIA1 TNNT2 TPM2 TTR VMA21
Column: 13023_2019_1021_MOESM1_ESM.docx-0-AARS
Caption: Of 3638 patients who underwent muscle biopsy for a suspected neuromuscular disorder (**1**)  Table S1. Four hundred and twenty genes included in the neuromuscular disease panel. (DOCX 18 kb)

Genes (58): ACADM AGL ALG12 ALG9 ARSA ATP7B BSCL2 CHAT CHRNB1 COG1 COL6A3 COQ9 CTDP1 DGUOK DNM2 DPM3 ENO3 EXOSC8 FHL1 FLNC GALK1 GFPT1 GNB4 HACD1 HADHA HJV HOXA1 IGHMBP2 KARS1 KCNJ16 KIF1A LAMP2 LDHA LYZ MGAT2 MSTN MYBPC1 MYH8 NGF PABPN1 PGAM2 PHOX2A PMP22 POMT2 RBM28 SBF2 SCN5A SGCB SLC12A6 SLC2A2 SMCHD1 SPG11 TBX5 TK2 TNNT3 TPM3 TUBB2B VRK1
Column: 13023_2019_1021_MOESM1_ESM.docx-0-ABC1
Caption: Of 3638 patients who underwent muscle biopsy for a suspected neuromuscular disorder (**1**)  Table S1. Four hundred and twenty genes included in the neuromuscular disease panel. (DOCX 18 kb)

Genes (57): ACADS AGRN ALG13 ALS2 ASAH1 B3GALNT2 CAPN3 CAVIN1 CHCHD10 CHRND COG7 COL9A2 COX6A1 CUL4B DHH DNMT1 DST ELP1 EPM2A FLVCR1 GALT GJB1 GNE HADHB HINT1 HOXD10 KBTBD13 KCNJ18 KIF21A LARGE1 LIMS2 MAPT MLYCD MTAP MYBPC3 MYLK2 NHLRC1 PDK3 PGK1 PHYH PNPLA2 PREPL REEP1 RETREG1 SCN11A SCN9A SGCD SLC22A5 SLC35A1 SMN1 SPTLC1 TCAP TMEM43 TNPO3 TRAPPC11 TUBB3 XK
Column: 13023_2019_1021_MOESM1_ESM.docx-0-ABCA1
Caption: Of 3638 patients who underwent muscle biopsy for a suspected neuromuscular disorder (**1**)  Table S1. Four hundred and twenty genes included in the neuromuscular disease panel. (DOCX 18 kb)

Genes (56): ACADVL AIFM1 ALG14 AMACR ASL CASQ1 CHKB CHRNE COG8 COL9A3 CP DAG1 DHTKD1 DOK7 DYNC1H1 ETFA FBLN5 FIG4 FUS GJB3 GPD1L HAMP HK1 HRAS INF2 KCNA1 KCNJ2 KIF5A LAS1L LITAF MMACHC MTM1 MYF6 MYOT NIPA1 PDSS1 PGM1 PIEZO2 POLG PRKAG2 PYGL RFT1 RXYLT1 SCN1A SCO2 SGCE SLC25A1 SLC35C1 SMN2 SPTLC2 SUGCT TDP1 TNXB TRIM2 UBA1 YARS1
Column: 13023_2019_1021_MOESM1_ESM.docx-0-ABCD1
Caption: Of 3638 patients who underwent muscle biopsy for a suspected neuromuscular disorder (**1**)  Table S1. Four hundred and twenty genes included in the neuromuscular disease panel. (DOCX 18 kb)

Genes (59): ACTA1 AIRE ALG2 ANO5 ATL1 B4GALT1 CACNA1A CAV3 CHN1 CHRNG COL12A1 COLQ CPT1A DCAF8 DMD DOLK DYSF ETFB FBP1 FKBP14 G6PC1 GBE1 GK GYG1 HARS1 HNRNPA1 HSPB1 ISCU KCNE1 KCNJ3 KLHL40 LDB3 LMNA MATR3 MOGS MTMR2 MYH14 NAGLU NTRK1 PDSS2 PHKA1 PLA2G6 POMGNT1 PRKG2 PYGM RNF170 SCN1B SCP2 SGCG SLC25A12 SLC37A4 SNAP25 STIM1 TFG TNNI2 TOR1AIP1 TRIM32 UTRN ZBTB42
Column: 13023_2019_1021_MOESM1_ESM.docx-0-ABHD12
Caption: Of 3638 patients who underwent muscle biopsy for a suspected neuromuscular disorder (**1**)  Table S1. Four hundred and twenty genes included in the neuromuscular disease panel. (DOCX 18 kb)

Genes (59): ACVR1 ALDOA ALG3 APOA1 ATL3 BAG3 CACNA1C CCDC78 CHRM3 CLCN1 COL25A1 COMP CPT2 CRPPA DCTN1 DNAJB2 DPAGT1 ECEL1 ETFDH FBXO38 FKRP GAA GCH1 GLA GYS1 HCN4 HNRNPA2B1 HSPB3 KCNE2 KCNJ5 KLHL9 LDHA LPIN1 MED25 MPDU1 MTO1 MYH2 NDRG1 OPA1 PEX1 PHKA2 PLEC POMGNT2 POMK PRNP RAB7A RYR1 SCN3B SECISBP2 SLC25A20 SLC40A1 SOD1 SURF1 TGFB1 TNNI3 TPI1 TRPV4 VAPB ZC4H2
Column: 13023_2019_1021_MOESM1_ESM.docx-0-ABHD5
Caption: Of 3638 patients who underwent muscle biopsy for a suspected neuromuscular disorder (**1**)  Table S1. Four hundred and twenty genes included in the neuromuscular disease panel. (DOCX 18 kb)

Paper: PMC6376703
